Paper: PMC13173951 (part 1 of 2)
Gene lists read by software from the paper's tables and supplementary files (Rummagene). Names were converted to human gene symbols, whatever the organism studied; row order is not kept.

Column: 13058_2026_2270_MOESM2_ESM.xlsx-HCC1954-up_down-Unnamed_21
Genes (314): ABCC4, ABHD12, ABTB3, ACAP2, ACSL5, ACVR1, ADAM19, AGTPBP1, AIG1, AJUBA, AKR1B10, AKR1B15, AKTIP, ALCAM, ALDH1L2, ALDH3A2, ANKRD22, ANXA3, ARL1, ARL5B, ARL8B, ASAP3, ASNS, ASPH, ATG12, ATOH8, ATP2A2, ATP2B1, ATP5MC2, AZIN1, BAMBI, BOD1, BRI3, BTG1, C2CD2, CADPS2, CALB2, CAMP, CCDC59, CCN2, CCNB1IP1, CCNH, CCNO, CD36, CD44, CDCP1, CDK20, CDKN1B, CDR2, CEBPG, CEL, CEP192, CES1, CHDH, CHMP1B, CLCA2, CLCN7, CLYBL, CMTR2, CNIH1, CNKSR3, CNOT3, COPZ1, CPE, CPM, CPVL, CREG1, CSRP1, CX3CL1, CYP4F11, D2HGDH, DDX19B, DEFB1, DEPTOR, DHDH, DKK1, DNAJC25, DOCK2, DTNA, DUSP5, EBPL, ECH1, EEF1B2, EEF1D, EFEMP1, EFHD1, EIF3L, EIF4B, ENOSF1, EPAS1, EPB41L2, EPDR1, EPHX1, ERN1, ETS1, EXOSC7, FAM181B, FERMT2, FGF13, FGG, FHL2, FJX1, FOLR1, FRMD6, FST, GADD45A, GDF15, GFM1, GLDC, GLIPR2, GLRB, GNL3, GOLT1B, GPNMB, GPT2, GPX1, GRB10, GRINA, GSTK1, GULP1, H1-0, HAS3, HNMT, HNRNPC, HNRNPDL, HS6ST2, HSPA9, IARS1, ID4, IFFO2, IL33, INHBB, INPP5J, INTS12, IRS2, IRX2, ITPR1, JAG1, JMJD1C, JUN, JUND, KLF11, KLF6, KLF9, KLHL29, KRT75, KRT80, KRT81, LACTB2, LARP1B, LETMD1, LGALS8, LIMK2, LMTK3, LONP1, LPIN2, LRIG1, LTBR, MACROD1, MAL2, MAMDC2, MBD6, MBIP, MEGF9, METRN, METTL1, METTL5, MFSD6, MGP, MME, MPPE1, MPV17, MRPL42, MUCL1, MYADM, MYH9, MYL12A, NABP1, NAV2, NEDD9, NFXL1, NMT2, NQO1, NT5DC3, NTAQ1, NUAK1, NUPR1, OLR1, OSGIN2, PAK1, PALLD, PCBP2, PCCA, PFDN5, PFKM, PHGDH, PHLDA1, PLD6, PMM2, PNO1, POLR3GL, PPP1R15A, PRMT1, PRNP, PSAT1, PSMG2, PTGER4, PTGS1, PTMS, PTPRK, PTS, RAB32, RAB5A, RABGGTB, RAI14, RASEF, RASSF1, RASSF9, RCAN1, RGS2, RIPK2, RNF114, RNF187, RNMT, RPF2, RPL13, RPL14, RPL15, RPL22, RPS29, RPS4X, SCAF11, SEH1L, SEL1L3, SELENOM, SERPINE2, SETMAR, SF3B5, SH3BP4, SHC1, SHMT2, SIAH1, SLC15A4, SLC20A2, SLC25A25, SLC35B1, SLC35F5, SLC39A14, SLC3A2, SLC4A7, SLC5A6, SLC7A1, SLC7A2, SMYD3, SNU13, SOCS2, SPINK8, SPIRE1, SPRY1, SPRY2, SQSTM1, SRSF7, SRXN1, SSBP2, ST8SIA1, STAMBPL1, STC2, STEAP1, STOM, STX19, SYT15, TAF9B, TAPBPL, TBC1D16, TCEA1, TENT5C, TFPI, TGFB2, TGFBR3, TKT, TMEM156, TMEM216, TMEM41B, TNFRSF10B, TNFRSF12A, TPP1, TPST2, TRIM44, TSC22D2, TUBB6, TUFT1, TXNRD1, UBALD1, UFM1, UGDH, UGT1A6, USP14, VGF, VIM, WDR41, WLS, WWP2, YES1, ZDHHC7, ZFAND1, ZNF26, ZNF263, ZNF277, ZNF384, ZNF581, ZNF598, ZP3, ZSWIM6, ZYX

Column: 13058_2026_2270_MOESM2_ESM.xlsx-HCC1954-up_down-Unnamed_28
Genes (737): AARS2, ABCB6, ABCC4, ABCF1, ABHD12, ABTB3, ACAP2, ACOT9, ACSL5, ACVR1, ADAM15, ADAM19, ADAR, ADARB1, ADORA1, AGTPBP1, AIG1, AJUBA, AKR1B10, AKR1B15, AKTIP, ALCAM, ALDH1L2, ALDH3A1, ALDH3A2, ALKBH5, ALOX5, ALPP, ANKFY1, ANKRD22, ANKRD33, ANKRD36B, ANKRD6, ANLN, ANXA2, ANXA3, AP1S2, ARAP3, ARHGAP23, ARHGAP44, ARL1, ARL5B, ARL8B, ARSB, ASAP3, ASNS, ASPH, ATG12, ATOH8, ATP2A2, ATP2B1, ATP2B4, ATP5MC2, AURKB, AZIN1, B4GALT5, BAMBI, BCL11B, BHLHE41, BID, BIK, BIRC3, BMP7, BNIP3, BOD1, BPNT2, BRD2, BRI3, BTG1, C2CD2, CAB39L, CADPS2, CALB2, CAMP, CAPZB, CARHSP1, CAV1, CBX3, CCDC59, CCL20, CCL5, CCN2, CCNB1IP1, CCNB2, CCND3, CCNDBP1, CCNE1, CCNH, CCNO, CCR6, CCT6A, CD14, CD2AP, CD36, CD44, CD68, CD99, CDC20, CDC42EP5, CDCP1, CDK20, CDK6, CDKN1A, CDKN1B, CDR2, CEACAM6, CEBPG, CEL, CELSR2, CENPQ, CENPV, CEP192, CES1, CFB, CHAF1B, CHDH, CHMP1B, CKMT1A, CKMT1B, CLCA2, CLCN7, CLDN8, CLIC3, CLK2, CLYBL, CMBL, CMTR2, CNIH1, CNKSR3, CNOT3, COL12A1, COL5A1, COPZ1, COX7B2, CPE, CPM, CPOX, CPVL, CRCP, CREG1, CRYZL1, CSRP1, CST3, CSTB, CTSC, CTSL, CUTA, CX3CL1, CXCL10, CXCL8, CYP2J2, CYP2S1, CYP4F11, CYP4F3, CYP4Z1, CYTH1, D2HGDH, DARS2, DAXX, DBNL, DDX19B, DEFB1, DEGS1, DEK, DEPTOR, DHDH, DHRS9, DKK1, DLD, DLK2, DLL1, DMBT1, DMKN, DNAJC25, DOCK2, DOCK8, DONSON, DPY19L4, DTNA, DUSP5, EBPL, ECH1, ECHDC3, EEF1B2, EEF1D, EEIG2, EFEMP1, EFHD1, EFNB3, EHBP1L1, EIF1AX, EIF2AK2, EIF3L, EIF4B, EIF4E3, EIF5A, EML3, ENOSF1, ENPP4, EPAS1, EPB41L2, EPDR1, EPHX1, ERI1, ERN1, ETS1, EXOSC7, EXT2, EYA2, FAM181B, FAM20C, FAM50A, FAM9C, FBLN2, FBXO6, FCGBP, FERMT2, FGF13, FGFBP1, FGFR3, FGFR4, FGG, FHL2, FJX1, FLII, FOLR1, FOS, FOXC1, FOXQ1, FRMD6, FST, FUT8, FZD9, GADD45A, GAL, GALNT14, GBP2, GCNT3, GDF15, GET1, GFM1, GLCE, GLDC, GLIPR2, GLRB, GLYATL2, GNA15, GNE, GNL3, GOLT1B, GPNMB, GPT2, GPX1, GRB10, GRINA, GRN, GSTA4, GSTK1, GULP1, GYG2, H1-0, HAS3, HELZ2, HERC5, HLA-DMA, HLA-DMB, HLA-DRA, HLA-DRB1, HLA-DRB4, HLA-DRB5, HMGN1, HNMT, HNRNPC, HNRNPDL, HNRNPM, HOXA5, HPGD, HS6ST2, HSPA9, IARS1, ID1, ID4, IDO1, IFFO2, IFI16, IFI27, IFI44, IFI44L, IFI6, IFIH1, IFIT1, IFIT3, IFNAR1, IFNGR2, IGFBP3, IL10RB, IL33, IL7R, INHBB, INPP5J, INTS1, INTS12, IRF7, IRF9, IRS2, IRX2, ISG15, ITGB2, ITGB4, ITPR1, JAG1, JMJD1C, JUN, JUND, KCTD3, KIF20A, KIFC1, KLF11, KLF2, KLF6, KLF9, KLHL22, KLHL29, KLK3, KLK5, KLK6, KRT13, KRT15, KRT16, KRT17, KRT19, KRT5, KRT6A, KRT6B, KRT6C, KRT75, KRT80, KRT81, LACTB2, LAD1, LAP3, LARGE1, LARP1B, LASP1, LBP, LCN2, LDHA, LEMD1, LETMD1, LGALS3BP, LGALS8, LIMK2, LIPG, LLGL1, LMO2, LMTK3, LONP1, LPIN2, LRIG1, LRP3, LRRC1, LSM5, LTBR, LYPD6B, MACROD1, MAFB, MAFF, MAGEH1, MAGT1, MAL2, MALL, MAMDC2, MAOA, MAP2K1, MAP2K3, MAP3K6, MAP3K8, MAP4K2, MAP6D1, MAPK13, MBD6, MBIP, MEGF9, MEIS2, MET, METRN, METTL1, METTL5, MFSD6, MGP, MID1, MINDY1, MME, MMP1, MMP10, MMP13, MMP7, MPPE1, MPRIP, MPV17, MRPL39, MRPL42, MRPS6, MSRB1, MUC1, MUC16, MUC20, MUCL1, MXRA5, MYADM, MYH10, MYH9, MYL12A, MYO18A, MYO5A, MYO5C, NABP1, NAV2, NCAPG, NDRG1, NEDD9, NENF, NEO1, NFKBIZ, NFXL1, NMT2, NMU, NPTN, NQO1, NT5C3B, NT5DC3, NTAQ1, NUAK1, NUCKS1, NUDT7, NUPR1, OAS1, OAS2, OAS3, OASL, OLFM4, OLR1, OR4K15, OSGIN2, PAK1, PALLD, PAQR4, PARP1, PARP14, PARP4, PARP8, PARP9, PCBP2, PCCA, PCLAF, PCYOX1, PDZK1IP1, PEX11A, PFDN5, PFDN6, PFKFB3, PFKM, PFN1, PHGDH, PHLDA1, PI3, PIGR, PIGS, PIMREG, PINK1, PKM, PLAAT3, PLAC8, PLAT, PLAUR, PLD6, PLIN3, PLOD1, PLPP3, PLSCR3, PMEPA1, PMM2, PMP22, PNCK, PNO1, POLA2, POLR3GL, PPP1R15A, PRAME, PRDX4, PRMT1, PRNP, PRPF8, PRR15L, PSAT1, PSMB8, PSMB9, PSME3, PSMG1, PSMG2, PSRC1, PTGER4, PTGES, PTGS1, PTMS, PTPN20, PTPRK, PTS, PTTG1IP, PUDP, QSOX1, RAB32, RAB40B, RAB5A, RABGGTB, RAI14, RALGAPA2, RASEF, RASSF1, RASSF9, RBPMS2, RCAN1, RDH10, RGL2, RGS12, RGS19, RGS2, RING1, RIOK3, RIPK2, RNF114, RNF145, RNF187, RNF39, RNMT, RNPEP, RPF2, RPL13, RPL14, RPL15, RPL22, RPS29, RPS4X, RRAGD, RUNX3, RUSC1, RXRB, S100A10, S100A12, S100A13, S100A16, S100A2, S100A4, S100A6, S100A7, S100A7A, S100A8, S100A9, S100P, SAA1, SAA2, SAA4, SACK1A, SACK1B, SAMD9, SAP30, SAT1, SCAF11, SDCBP2, SEH1L, SEL1L3, SELENOM, SEMA4B, SERPINA3, SERPINB13, SERPINB2, SERPINB3, SERPINB4, SERPINB5, SERPINE2, SETMAR, SF3B5, SFT2D2, SGK1, SH3BP4, SH3KBP1, SHC1, SHMT2, SIAH1, SLC12A2, SLC15A4, SLC16A3, SLC20A2, SLC25A24, SLC25A25, SLC27A3, SLC35B1, SLC35B3, SLC35F5, SLC37A1, SLC39A14, SLC39A8, SLC3A2, SLC4A7, SLC5A6, SLC7A1, SLC7A2, SLPI, SMYD3, SNU13, SNX10, SOCS2, SOD2, SORT1, SOX18, SOX2, SP110, SPC25, SPDL1, SPDYE1, SPINK8, SPIRE1, SPP1, SPPL2A, SPRY1, SPRY2, SQSTM1, SRD5A3, SRSF7, SRXN1, SSBP2, ST8SIA1, STAMBPL1, STAT1, STAT2, STC2, STEAP1, STEAP4, STK38, STOM, STX19, SULF2, SUMO3, SVIL, SYAP1, SYT15, SYTL2, TAF9B, TAGLN2, TAP1, TAP2, TAPBP, TAPBPL, TAX1BP3, TBC1D16, TCEA1, TCN1, TENT5C, TFDP1, TFPI, TGFB2, TGFBR3, TGM2, TH, THAP10, TKT, TMBIM1, TMEM107, TMEM156, TMEM216, TMEM41B, TMEM45A, TNFRSF10B, TNFRSF12A, TNFSF9, TNIP1, TOP2A, TPP1, TPST2, TRIM22, TRIM31, TRIM44, TSC22D2, TSPAN17, TSPAN33, TSPAN8, TTC33, TTK, TUBA4A, TUBB, TUBB3, TUBB6, TUFT1, TXNDC17, TXNRD1, TYRP1, UBALD1, UBB, UBE2G2, UBE2Q2, UFM1, UGDH, UGT1A10, UGT1A6, USP14, USP18, VARS2, VGF, VIM, VPS52, WDR41, WDR46, WDR72, WLS, WRNIP1, WWP2, YES1, ZBTB22, ZC2HC1A, ZC3H12A, ZDHHC11, ZDHHC7, ZFAND1, ZNF185, ZNF22, ZNF26, ZNF263, ZNF277, ZNF318, ZNF32, ZNF384, ZNF581, ZNF598, ZNF786, ZP3, ZSWIM6, ZYX

Column: 13058_2026_2270_MOESM2_ESM.xlsx-HCC1806-up_down-Unnamed_14
Genes (1146): A2ML1, A4GALT, ABCA1, ABCC3, ABCG1, ABI3BP, ABTB1, ACKR3, ACOT13, ACSF2, ACTA2, ACTN4, ACTR1B, ACTR2, ACYP2, ADA, ADCK2, ADGRF1, ADGRG1, ADGRG5, ADGRL2, ADM, ADRB2, ADSS1, AFAP1, AFG2B, AFMID, AGBL5, AGFG1, AGGF1, AGPAT1, AGRN, AHCYL1, AHNAK2, AIDA, AIF1L, AK3, AKAP7, AKR1A1, AKTIP, ALCAM, ALDH3A1, ALDH3A2, ALDH5A1, ALDH6A1, ALDH7A1, ALG6, ALOX5, ALPK1, AMFR, ANAPC11, ANG, ANGPTL4, ANKDD1A, ANKRA2, ANKRD46, ANO1, ANTXR1, ANXA4, AP2B1, APPBP2, APPL1, ARB2A, ARHGEF3, ARL16, ARL17B, ARL2, ARMCX3, ASB3, ASIC1, ASMTL, ASNS, ASS1, ATF3, ATF7IP2, ATG14, ATG5, ATOSA, ATP2B4, ATP6AP2, ATP6V1B1, ATP6V1E2, AURKA, B2M, BABAM2, BAG6, BARX2, BASP1, BAZ2B, BBS2, BCAS4, BCHE, BCL11A, BCL3, BCL6, BICRAL, BID, BIRC3, BLOC1S5, BLVRB, BPHL, BRWD1, BTBD16, BTBD2, BTBD3, BTG1, BTG3, BTN3A1, BTN3A2, BTN3A3, BUB1B, C1QTNF1, C1QTNF6, C3, CA9, CAD, CALB1, CALCOCO2, CALML5, CAMK2N1, CARHSP1, CARM1, CASP1, CAST, CAV2, CBFA2T2, CBLB, CBR4, CBX7, CCDC106, CCDC127, CCDC92, CCL20, CCN6, CCPG1, CD24, CD302, CD47, CD68, CD69, CD81, CDC42EP5, CDH10, CDH15, CDH3, CDK5RAP3, CDK6, CEBPB, CEL, CENPA, CEP44, CEP68, CFAP36, CFB, CFD, CFH, CGGBP1, CGNL1, CHMP1B, CHMP2A, CHST14, CITED4, CLCA2, CLDND2, CLIC3, CLIP4, CLYBL, CNFN, CNKSR3, COBLL1, COCH, COL18A1, COL4A5, COL4A6, COL5A1, COL5A2, COL6A1, COL7A1, COMMD1, COPG2, COQ5, COQ9, CPD, CPE, CPNE1, CPSF1, CRABP2, CRACR2B, CREG1, CRIP2, CRTAP, CRYL1, CSNK2A2, CST3, CSTF3, CTNNBIP1, CTPS2, CTSB, CTSF, CTSH, CTSL, CXADR, CXCL1, CXCL16, CXCL6, CXCL8, CXXC5, CYB5D2, CYBRD1, CYP2J2, CYP2S1, CYP4X1, CYTH1, CYTH3, DAB2, DBP, DBT, DCAF11, DCAF7, DCAKD, DCTD, DCTN1, DCXR, DDIT4, DDIT4L, DDR1, DEF8, DEFB1, DENND2A, DENND3, DENND4C, DENND6B, DGAT1, DGUOK, DHDH, DHPS, DHRS11, DHRS3, DHRS4, DHX40, DIPK1A, DISP1, DKK3, DLK2, DLL1, DLL3, DMAC2L, DNAAF10, DNAJB1, DNAJC4, DNAL4, DNASE2, DNMT3B, DPM3, DPYD, DRC11, DRD4, DSTYK, DTX2, DUS2, DUSP10, DUT, DYNC2LI1, DYNLT2B, DYRK1A, DYRK4, EBAG9, EBI3, ECH1, EDEM2, EDEM3, EDN1, EFEMP1, EFHD1, EFNA1, EFR3A, EGFR, EGLN2, EGLN3, EGR1, EHBP1, EID2, EIF2B4, EIF3F, EIF3H, EIF3K, EIF4A3, EIF4B, ELAVL1, ELF3, ELL3, EPAS1, EPHA3, EPHX2, EPOR, EPSTI1, ERRFI1, ESYT2, ETS2, EVI5L, EVL, EWSR1, EXOC7, EXT1, EYA3, F11R, FABP6, FAHD2B, FAM107B, FAM117B, FAM120B, FAM161A, FAM20C, FAM234A, FAM43A, FANCL, FAR2, FASTKD4, FAT1, FAT3, FBL, FBLN1, FBLN2, FBP1, FBXO11, FBXO17, FBXO3, FBXO32, FBXO8, FBXW9, FCGBP, FEZ1, FEZ2, FGFR3, FLI1, FLNB, FLRT3, FMO3, FNBP1, FNBP1L, FNDC4, FNTA, FOLR1, FOS, FOXA1, FOXN2, FOXN3, FOXO3, FPR3, FRAS1, FRS3, FTH1, FTO, FUCA1, FUT3, FUT8, FYB1, FZD2, FZD7, GAA, GABRP, GADD45B, GALC, GALK1, GALM, GALNT11, GARIN5A, GATA3, GATM, GBP1, GBP2, GBP4, GCA, GCAT, GCNT1, GDE1, GGCX, GIPC1, GJA1, GJA3, GJB2, GJB6, GLCE, GLIPR2, GLS, GMPR2, GOLGA7, GPC4, GPM6A, GPR108, GPR137, GPR160, GPR37, GPSM1, GRB14, GRIN3B, GRN, GSDMC, GSDMD, GSTA4, GSTK1, GSTO2, GSTZ1, GTF2H5, GUCY1A1, H3-3B, HACD1, HACL2, HADHA, HADHB, HAGHL, HAND1, HAUS4, HBE1, HBP1, HCFC1R1, HDDC3, HEG1, HELZ2, HES1, HEXD, HFE, HLA-A, HLA-B, HLA-C, HLA-DMA, HLA-DMB, HLA-DRA, HLA-E, HLA-F, HLA-G, HMGCL, HOOK2, HPGD, HS3ST3A1, HSD17B8, HSPA2, HTRA2, IARS2, IDO1, IFI16, IFI27L1, IFI27L2, IFI35, IFI6, IFIH1, IFITM1, IFITM3, IFNAR2, IFT27, IGBP1, IGF2BP2, IGFBP3, IGFBP5, IGSF3, IL10RB, IL11RA, IL13RA1, ILDR1, IMMP2L, IMPA2, INHBB, INTS2, IQCK, IRF1, IRF2BP2, ISYNA1, ITFG1, ITGB2, ITGB3BP, ITGB4, ITPKA, IVNS1ABP, JAK1, JARID2, JPT1, JUN, JUP, KANK1, KBTBD3, KCNG1, KCNMB4, KDM5B, KHNYN, KIAA0040, KIF1B, KISS1R, KIT, KLF9, KLHDC2, KLHL12, KLHL24, KLHL29, KLK5, KREMEN2, KRT13, KRT14, KRT15, KYAT1, KYAT3, LACTB, LAIR2, LAMB1, LAMB3, LAMC1, LAMC2, LAMP2, LAMP3, LAMTOR2, LANCL1, LBH, LCLAT1, LCN2, LDAF1, LEMD2, LFNG, LGALS3BP, LGTN, LHPP, LIPC, LITAF, LMBRD1, LMO4, LRG1, LRP11, LRPPRC, LRRC38, LRRC57, LTB, LTBP2, LTBP4, LY6E, LYPD6, LYPD6B, LYPLAL1, LYSMD2, MACROD1, MAGEB2, MAGEC2, MAN2B1, MANEA, MAOA, MAP3K1, MAP3K8, MAP4K1, MAPK15, MAPK8IP3, MARCKS, MATK, MATN2, MB, MC1R, MCEE, MCRIP1, MDH1, MED29, MED30, MEIS2, METRN, METTL27, MFAP2, MFSD11, MGAT3, MGAT4A, MIF4GD, MIPOL1, MKNK2, MKRN1, MMP7, MMUT, MPV17, MPZL2, MRI1, MRPL33, MRPL4, MRPS12, MRPS21, MRPS33, MST1, MT1F, MT1X, MTA1, MTCP1, MTIF2, MTMR11, MTSS1, MUC16, MUC20, MXD4, MXRA5, MYL12A, MYLIP, MYO10, MYO1B, MYO1D, N4BP2L1, NABP1, NAP1L1, NARF, NCAM2, NCK1, NCK2, NCOA3, NDRG1, NDRG4, NDUFA7, NDUFB7, NEDD9, NEK1, NFASC, NFIX, NFKBIA, NFKBIB, NGLY1, NIBAN1, NINJ1, NIPAL3, NIPBL, NIPSNAP2, NIPSNAP3A, NKD2, NKIRAS1, NLGN2, NLRP2, NLRP7, NMB, NMNAT3, NOTCH2NLA, NOTCH3, NOXA1, NPAS1, NPEPL1, NPL, NPW, NR1H3, NR5A2, NRBP1, NRBP2, NRIP3, NRSN1, NSMCE1, NTAQ1, NTN4, NUDT14, OAS2, OCEL1, OLFM4, OLFML2A, OLR1, OMA1, OPN3, OPTN, OR4K15, ORC3, OSBPL6, OSGEPL1, OXR1, P2RX2, P4HB, PAAF1, PABPC4, PACSIN1, PADI3, PAF1, PAK4, PALM, PAM, PANK2, PAQR8, PARP10, PCCA, PCED1A, PCED1B, PCGF2, PCK2, PCMTD1, PCMTD2, PCNX1, PCSK6, PCTP, PCYOX1, PCYOX1L, PDCD6IP, PDE5A, PDE6D, PDLIM1, PELI1, PEX11B, PEX11G, PEX7, PFKFB3, PFKL, PGLS, PHF21A, PI3, PIGF, PIGS, PIGT, PIN1, PKN1, PKP1, PLA2G10, PLA2G4B, PLAAT3, PLAAT4, PLAT, PLCE1, PLCXD3, PLD1, PLD2, PLD3, PLEKHA1, PLPP1, PLSCR1, PLSCR4, PLTP, PM20D2, PMEPA1, PMM1, PNCK, PNPLA6, PODXL2, POLR1H, POLR3GL, PPA2, PPCS, PPFIBP2, PPIC, PPIL6, PPM1B, PPM1H, PPP1CB, PPP1R14A, PPP1R2, PPP1R21, PPP4R3B, PRCP, PRDX2, PREB, PREP, PRKAA1, PRKCA, PRKCI, PRKCQ, PRKCSH, PROM2, PRPS2, PRPSAP1, PRRX2, PRSS12, PSMA2, PSMB10, PSMB8, PSMB9, PSME1, PSMF1, PTGDS, PTGES, PTGFRN, PTK2, PTP4A3, PTPN13, PTPN20, PTPRA, PTPRK, PTPRU, PTTG1IP, PUDP, PYCARD, PYGL, QPCT, QPRT, RAB10, RAB11FIP5, RAB25, RAB26, RAB38, RAB40B, RAD23A, RALGAPA1, RALGDS, RASD2, RASSF5, RBCK1, RBKS, RBL2, RBM17, RBMS1, RBP1, RBP7, RBPMS2, RDH10, RDM1, REEP5, REEP6, REL, RER1, RETREG1, RFNG, RFTN1, RGL2, RGS11, RGS16, RGS2, RHBDF2, RHOT1, RIMS3, RIPK4, RIPPLY3, RNASE4, RNASEH2A, RNASEK, RNASEL, RNASET2, RNF144B, RNF20, RO60, ROBO1, RPL12, RPL13, RPL13A, RPL14, RPL15, RPL17, RPL22, RPL23, RPL23A, RPL8, RPL9, RPS15A, RPS28, RPS29, RPS6KA2, RPSA, RRAGB, RRAGD, RRAS, RSL24D1, RTKN, RTN4, RUMY4, RUNDC3B, RWDD2A, S100A8, S100A9, S1PR5, SAA1, SAA2, SAA4, SACK1A, SACK1B, SAMD4B, SARS2, SAT1, SCAF11, SCARA3, SCNN1A, SCPEP1, SCRN1, SDHA, SELENON, SEMA4F, SERF2, SERPINA1, SERTAD3, SESN1, SEZ6L2, SGCE, SGK1, SGSM1, SGSM2, SH3BGRL2, SH3GL3, SH3YL1, SIK1, SIRT2, SIRT5, SLC11A2, SLC16A10, SLC16A2, SLC1A3, SLC1A6, SLC25A23, SLC25A42, SLC25A6, SLC27A1, SLC29A4, SLC2A12, SLC2A14, SLC2A3, SLC30A3, SLC31A2, SLC33A2, SLC37A4, SLC39A11, SLC4A1AP, SLC66A3, SLC6A15, SLITRK4, SLPI, SLX1A, SMARCA4, SMARCE1, SMO, SMPDL3A, SND1, SNUPN, SNX17, SNX5, SNX6, SORBS2, SORD, SOSTDC1, SOX2, SOX4, SPACA6, SPAG16, SPAST, SPATA7, SPC24, SPG11, SPINT2, SPIRE1, SPIRE2, SPNS2, SPOCK1, SPPL2A, SQOR, SRD5A1, SRGAP3, SRI, SRP14, SRP68, SSBP2, SSPN, SSU72, ST13, ST3GAL4, ST3GAL5, ST6GAL1, ST6GALNAC2, STAT2, STAT4, STK26, STK38, STX16, STX8, STXBP2, STYXL1, SUCLG2, SUGP2, SUMF1, SUMF2, SUN2, SUPT5H, SUSD3, SYNGR1, SYT7, TACC1, TAGLN2, TANK, TAP1, TAPBP, TATDN1, TAX1BP1, TBC1D31, TBCD, TBL1X, TCEA2, TCF3, TCF7L1, TCFL5, TECR, TENT5A, TFAP2C, TFPI, TGFBI, TGFBR2, THBS3, THY1, TIA1, TIMP2, TIMP3, TIPRL, TJP3, TLE5, TLR3, TLR5, TM2D1, TM6SF1, TM7SF2, TMC4, TMC6, TMED10, TMEM106B, TMEM107, TMEM123, TMEM132A, TMEM134, TMEM187, TMEM205, TMEM219, TMEM42, TMEM51, TMEM71, TMEM80, TMEM9, TMOD1, TMPRSS2, TNF, TNFAIP2, TNFRSF14, TNFRSF21, TNFRSF25, TNFSF10, TNIP1, TNPO2, TNS3, TOGARAM1, TOP2B, TP53TG3, TP63, TPD52L1, TPM1, TPP1, TRAP1, TRAPPC1, TRAPPC5, TRAPPC6A, TRAPPC9, TRIM29, TRIM4, TRIM6, TRIML2, TRIP10, TSC22D3, TSPAN2, TSPAN33, TSPAN6, TTC19, TTC27, TTC3, TTC31, TTC32, TTYH1, TTYH3, TUBG2, TUSC3, TXNDC12, TXNIP, TYK2, UBA7, UBAP2L, UBE2E1, UBE2E2, UBE2H, UBE2L3, UBE2L6, UBL5, UFSP2, UPK2, UPK3B, UQCC1, USP8, UST, VAMP3, VAT1, VAV3, VEZF1, VIT, VNN2, VPS28, VPS37D, VPS54, VRK2, VTCN1, WASHC5, WDFY1, WDR54, WDR59, WDR70, WDR72, WDR83, WFDC2, WHR1, WIPI2, WNT10A, WNT3A, WNT4, XAB2, XDH, XPC, XPO1, YIF1B, YIPF4, YIPF5, YJU2B, YPEL2, YPEL3, YPEL5, ZBTB4, ZC3H12A, ZDHHC4, ZFP36, ZFP36L1, ZFP36L2, ZFP90, ZFYVE19, ZIC2, ZMYND15, ZNF16, ZNF177, ZNF217, ZNF250, ZNF266, ZNF277, ZNF280D, ZNF311, ZNF318, ZNF319, ZNF337, ZNF34, ZNF358, ZNF439, ZNF443, ZNF512, ZNF524, ZNF558, ZNF564, ZNF580, ZNF606, ZNF615, ZNF616, ZNF627, ZNF69, ZNF791, ZNF823, ZNF83, ZNF837, ZNF84, ZNF91, ZNFX1, ZP3, ZSWIM4, ZSWIM7, ZYG11B
